Source: Rummagene, which extracts columns of genes from supplementary tables. Genes are given as human symbols even where the study used another organism, and not in the table's order.

Genes (12): ATF3, DUSP1, FOS, FOSB, GADD45B, HES1, ID2, JUNB, KLF4, NR4A1, SOCS3, ZFP36
Column: MNFR-69-e70336-s002.docx-0-Gene_name

Genes (25): ATF3, BOLA2B, DUSP1, FOS, FOSB, GADD45B, GTPBP6, HES1, HYPK, ID1, ID2, JUNB, KLF4, LYST, NR4A1, PRDM1, RABGEF1, RASD1, SEMA6D, SOCS3, WDR5B, ZC3HAV1L, ZFP36, ZNF230, ZSWIM9
Column: MNFR-69-e70336-s002.docx-1-GeneName

Genes (1327): A2M, ABCA1, ABCA4, ABCA6, ABI3BP, ABTB3, ACACB, ACAT2, ACCS, ACKR3, ACSF2, ACSL5, ACTA2, ACYP2, ADAM12, ADAM19, ADAMTS3, ADAMTS9, ADAMTSL1, ADCY4, ADGRF5, ADGRG6, ADGRL1, ADRA1D, AFF3, AGAP5, AGMAT, AGRN, AIF1L, ALDH1A3, ALDH1L2, ALG10, ALG10B, ALX1, AMIGO2, AMPH, AMT, ANGPTL4, ANKLE1, ANKRD1, ANKRD33, ANKRD36C, ANKRD55, ANLN, ANO5, ANP32E, ANTXR1, ANXA3, APCDD1L, APLP1, APLP2, APOBEC3B, APOD, APOE, APOL4, AQP1, AR, ARHGAP11A, ARHGAP11B, ARHGAP19, ARHGAP20, ARHGAP42, ARHGAP45, ARHGDIG, ARHGEF10L, ARHGEF37, ARHGEF39, ARL4C, ARL4D, ARMH4, ARPC4-TTLL3, ARSA, ARSD, ART4, ARVCF, ASF1B, ASPM, ASS1, ASTN2, ATAD2, ATAD5, ATF3, ATOH8, ATOSB, AUNIP, AURKA, AURKB, B3GALT4, B3GNT9, B4GALNT4, BACH2, BAIAP2L1, BARD1, BBOF1, BBS2, BCAS3, BCL2L11, BDNF, BEND6, BGN, BIRC3, BIRC5, BLM, BMF, BMP1, BMP4, BOK, BORA, BRCA1, BRCA2, BRI3BP, BRICD5, BRIP1, BSDC1, BST1, BUB1, BUB1B, C14orf132, C18orf32, C18orf54, C19orf33, C1RL, C1orf21, C1orf54, C21orf58, C21orf91, C2CD4B, C4orf46, C5, C5orf34, C6orf141, C9orf40, CABLES1, CABYR, CACNA2D4, CADM4, CALCOCO1, CALHM2, CAP2, CAPS, CARD16, CAVIN4, CBLN3, CBR3, CCDC138, CCDC144A, CCDC15, CCDC150, CCDC152, CCDC159, CCDC171, CCDC178, CCDC18, CCDC190, CCDC77, CCDC80, CCDC9B, CCL2, CCNA1, CCNA2, CCNB1, CCNB2, CCND2, CCNE2, CCNF, CCNJL, CCP110, CCSAP, CD163L1, CD200, CD274, CD34, CD44, CD69, CDC20, CDC25A, CDC25B, CDC25C, CDC42EP5, CDC45, CDC6, CDC7, CDCA2, CDCA3, CDCA5, CDCA7, CDCA8, CDH13, CDH5, CDK1, CDKN1A, CDKN1C, CDKN2A, CDKN2B, CDKN2C, CDKN2D, CDKN3, CDT1, CEACAM1, CEACAM19, CEACAM21, CELF2, CELSR2, CENPA, CENPE, CENPF, CENPH, CENPI, CENPK, CENPL, CENPM, CENPO, CENPP, CENPQ, CENPU, CENPW, CEP128, CEP152, CEP55, CEP72, CERCAM, CERS4, CFAP44, CGAS, CGN, CGREF1, CHAF1A, CHAF1B, CHN2, CHPF2, CHRNA1, CHST2, CHTF18, CIDEA, CIP2A, CIT, CKAP2, CKAP2L, CKS1B, CLDN1, CLDN11, CLDN14, CLDN7, CLEC1A, CLIP3, CLSPN, CLU, CNIH3, CNOT12, CNTNAP1, COL12A1, COL18A1, COL25A1, COL4A1, COL4A2, COL4A5, COL5A1, COL8A1, COL8A2, COLEC12, CORO2B, COX7A1, CPA3, CPAP, CPE, CPNE5, CPNE7, CPQ, CPT1C, CRACD, CREB3L1, CREG2, CRELD1, CRISPLD1, CROT, CRYL1, CSF1, CSGALNACT1, CSRP2, CTNNBIP1, CTSA, CTSB, CTSD, CTSF, CTSH, CTSO, CTSS, CTSZ, CXADR, CXCL1, CXCL11, CXCL2, CXCL6, CXCL8, CYB5D2, CYB5R2, CYBA, CYP1A1, CYP26B1, CYP2S1, CYP4X1, CYTL1, DAB2, DACT3, DAPK3, DARS2, DAW1, DBF4, DBF4B, DBNDD2, DCAF12L1, DCBLD2, DCHS1, DCLK1, DCLRE1A, DCLRE1B, DCP2, DDIAS, DDIT4L, DDX3Y, DEK, DENND6B, DEPDC1, DEPDC1B, DERL3, DHFR, DHH, DHRS13, DIAPH3, DIO2, DIRAS3, DKK3, DLGAP5, DLL4, DNA2, DNAAF11, DNAH11, DNAH8, DNAJC6, DNASE2, DNM3, DNMT1, DNMT3B, DOK3, DONSON, DRAXIN, DSCC1, DSEL, DSN1, DTL, DUSP1, DUSP8, DUT, DYRK1B, E2F1, E2F2, E2F7, E2F8, EBF3, ECHDC3, ECM1, ECT2, EDIL3, EDN1, EFEMP1, EFEMP2, EFNA4, EGFR, EHD3, EIF1AY, ELAPOR2, ELFN2, ELOVL6, EME1, EME2, EMILIN1, EMP2, ENC1, ENPP4, ENTPD1, ENTREP1, EPHB1, EPOP, EPS8, EPSTI1, ERC2, ERCC6L, ERV3-1, ESCO2, ESPL1, ETV4, EVA1A, EVI2B, EVI5L, EXO1, EXOC3L1, EXOSC8, EZH2, F2R, F2RL1, F2RL3, F8A3, FABP4, FADS3, FAM111B, FAM131B, FAM13A, FAM161A, FAM167B, FAM89A, FANCA, FANCB, FANCD2, FANCE, FANCG, FANCI, FANK1, FAT1, FAXC, FAXDC2, FBLN7, FBXL13, FBXL2, FBXO43, FBXO44, FBXO5, FCGRT, FCHO1, FEN1, FGF5, FHL2, FIGNL1, FILIP1, FILIP1L, FIRRM, FKBP5, FKBP9, FLRT2, FN1, FNDC3B, FOS, FOSB, FOXC1, FOXF1, FOXM1, FOXP2, FRAS1, FRMD6, FRY, FST, FSTL3, FSTL5, FUCA1, FZD8, G0S2, G2E3, GAA, GABARAPL1, GADD45B, GAL3ST4, GALNT10, GALNT15, GALNT7, GAS6, GBA1, GBP4, GDF15, GDF6, GEN1, GFPT2, GIMAP5, GIMAP8, GINS1, GINS2, GINS3, GINS4, GIPC2, GK, GLB1, GLCE, GLDC, GLIPR1, GLIPR2, GLIS3, GMFG, GMNN, GNA14, GNB3, GNG2, GNPTG, GOLGA8A, GOLGA8B, GPAT2, GPC5, GPER1, GPNMB, GPR137B, GPR143, GPR153, GPR155, GPR3, GPR37, GPRC5A, GPRC5B, GPSM2, GRIK4, GRINA, GRK3, GRN, GSTM3, GTF2IRD2B, GTSE1, GYPC, H1-0, H1-10, H2AC19, H2AC6, H2AX, H2AZ1, H2BC12, H2BC9, HACD4, HAS3, HASPIN, HAUS6, HAUS8, HBEGF, HELLS, HES1, HES2, HES4, HEXA, HEY1, HHAT, HIF3A, HJURP, HLA-B, HLA-DPA1, HLA-DPB1, HMCN1, HMGB1, HMGB2, HMGN2, HMMR, HOMER3, HOXB9, HOXD1, HOXD3, HPDL, HROB, HSD17B14, HSD17B2, HSD17B7, HSPA1B, HSPA2, HSPB6, HTR1D, HTRA1, HTRA3, HYAL1, HYI, HYLS1, ICA1L, ICAM1, ID2, IDUA, IFI27L2, IFI44L, IFI6, IFIT1, IGFBP1, IGFBP2, IGFBP3, IGFBP7, IGFLR1, IHO1, IL17D, IL1A, IL27RA, IL32, IL33, IL4I1, IL6, IL7R, IMPA2, INCENP, INHBA, IQCC, IQGAP3, IRAK3, IRF6, IRF9, ISG15, ITGA1, ITGA11, ITGA4, ITGAV, ITGB4, ITGB5, ITGB8, ITPRIPL1, JAK3, JUNB, JUP, KANK3, KAZN, KCNG1, KCNJ12, KCNK1, KCNK6, KCNMA1, KCNMB4, KCTD13, KDM5D, KDR, KHK, KIAA1217, KICS2, KIF11, KIF14, KIF15, KIF18A, KIF18B, KIF20A, KIF20B, KIF22, KIF23, KIF24, KIF26A, KIF2C, KIF4A, KIFC1, KIFC2, KIT, KITLG, KLF4, KLF5, KLHDC8B, KLHL15, KLHL3, KNL1, KNSTRN, KNTC1, KRT7, LAMB2, LAMC2, LAMP1, LBH, LBR, LCP1, LDAF1, LGALS3, LGR4, LHX6, LIMCH1, LIMS1, LIN54, LIN9, LIPE, LITAF, LLGL2, LMF1, LMNB1, LMNB2, LMO7, LNX1, LONRF3, LOXL1, LOXL2, LOXL4, LPIN3, LPXN, LRFN1, LRP1, LRP4, LRR1, LRRCC1, LTB, LTBP1, LTBP2, LTBP3, LURAP1, LURAP1L, LY96, LYPD1, LYPD6, LYRM9, LYVE1, LZTS3, MAD2L1, MAGED2, MAGED4, MALT1, MAMDC2, MAN2B1, MAN2B2, MANBA, MAP1LC3A, MAP1LC3B, MAP2K6, MAP3K8, MAPK11, MARCHF2, MARCHF4, MASTL, MB21D2, MBNL3, MBOAT1, MBP, MCM10, MCM2, MCM3, MCM4, MCM5, MCM6, MCM7, MCM8, MDK, MEGF6, MELK, MEOX2, METRNL, MEX3A, MEX3B, MFAP2, MFGE8, MFSD2A, MGARP, MGAT5B, MGMT, MICAL1, MIS18A, MIS18BP1, MKI67, MLLT11, MMP10, MMP11, MMP14, MMP17, MMP2, MMP24, MMP7, MMS22L, MN1, MND1, MNS1, MOBP, MOK, MOV10L1, MPHOSPH9, MPP2, MRC2, MSH5, MSMP, MST1, MTBP, MTCL1, MTFR2, MTHFD1, MTMR10, MTX3, MX1, MXD3, MXD4, MYBL1, MYBL2, MYCL, MYL5, MYL9, MYLK2, MYO7A, MYORG, MYSM1, MYZAP, NACAD, NAGS, NASP, NATD1, NCAPD2, NCAPD3, NCAPG, NCAPG2, NCAPH, NCKAP5, NCOA2, NDC1, NDC80, NDN, NDRG4, NEDD9, NEFH, NEIL3, NEK2, NEMP1, NFKBIZ, NIPAL2, NISCH, NKX3-1, NLGN4Y, NLRP2, NOG, NOVA1, NPR1, NR2C2AP, NR4A2, NRM, NRN1, NRXN3, NSD2, NTM, NTN4, NTRK2, NUAK1, NUAK2, NUDT11, NUF2, NUP107, NUP155, NUP210, NUSAP1, OAS1, OAS2, OGFRL1, OIP5, OLFML3, OPRL1, OPTN, ORC1, ORC6, OSGEPL1, OTUB2, P2RX4, P2RX7, P3H2, P4HA2, PALLD, PAM, PAN2, PAOX, PAPLN, PAQR4, PARD6A, PARP1, PARPBP, PASK, PBK, PBX1, PBXIP1, PCDH18, PCDH7, PCDHAC2, PCDHB10, PCDHB13, PCDHB14, PCDHB15, PCDHGA2, PCDHGA3, PCDHGA4, PCDHGA7, PCDHGB2, PCDHGB3, PCDHGB4, PCED1A, PCED1B, PCLAF, PCNA, PDCD1LG2, PDE3B, PDGFC, PDGFD, PDLIM3, PDLIM7, PDP1, PEG10, PELI2, PGAP3, PGGHG, PHETA1, PHF19, PHGDH, PHLDA3, PIF1, PIK3CD, PIK3CG, PIK3IP1, PIM1, PIMREG, PKDCC, PKMYT1, PLA2G15, PLA2G3, PLA2G4C, PLA2R1, PLAT, PLAU, PLD3, PLEKHA7, PLEKHH2, PLEKHO1, PLK1, PLK2, PLK4, PLOD1, PLS1, PLSCR4, PLTP, PLXNA3, PLXNB1, PLXNB3, PM20D2, PMAIP1, PMEPA1, PNMA6A, PNPLA7, POC1A, PODXL2, POFUT2, POLA1, POLA2, POLD3, POLE, POLE2, POLQ, PPP1R3B, PPP1R9A, PRC1, PRDM1, PRIM1, PRKAA2, PRKAR2B, PRKCE, PRKG1, PRNP, PROX1, PRR11, PRRG1, PRSS23, PSAP, PSIP1, PSMC3IP, PSRC1, PSTPIP2, PTER, PTGIR, PTGIS, PTGS2, PTPRD, PTPRM, PTPRN2, PTPRR, PTPRS, PTTG1, PVR, PYROXD2, QNG1, RAB32, RAB38, RAB3B, RACGAP1, RAD18, RAD21, RAD51, RAD51AP1, RAD54B, RAD54L, RAG1, RASA4, RASA4B, RASAL3, RASSF9, RBL1, RBPMS2, RCAN3, REC8, RECQL4, RELB, RELN, RFC3, RFC4, RFC5, RFTN2, RFWD3, RGCC, RGS11, RGS3, RGS7BP, RHBDF1, RHOD, RHOF, RHPN2, RIGI, RMI1, RMI2, RNASEH2A, RND1, RND3, RNF122, RNF180, RNF182, RNF207, RNFT2, ROBO3, ROGDI, ROR1, RPA3, RPGR, RPL39L, RPS4Y1, RRAGB, RRAS, RRM1, RRM2, RSPO3, RTKN, RTKN2, RTL5, RTTN, RUMY1, RUMY2, RUMY4, RUNDC3B, RUNX1T1, S100A11, SACK1D, SALL2, SAMD14, SAMD4A, SAMD9L, SAPCD2, SARM1, SASS6, SCLT1, SCML1, SCML2, SCN3B, SCN5A, SCUBE1, SCUBE3, SDC1, SDC3, SDC4, SDSL, SEC31B, SEL1L3, SELE, SELENBP1, SELENOM, SELL, SELP, SEMA3A, SEMA3D, SEMA3G, SEMA7A, SERINC2, SERPINE1, SERPINE2, SEZ6L2, SFRP1, SFXN2, SGIP1, SGO1, SGO2, SGSH, SH2D4A, SH3BP1, SHC2, SHC3, SHCBP1, SHISA3, SHMT1, SHROOM3, SIAE, SIK1, SIRPB1, SIRPB2, SKA1, SKA3, SLAIN1, SLC12A4, SLC15A3, SLC16A9, SLC1A1, SLC1A4, SLC25A40, SLC26A4, SLC27A5, SLC29A2, SLC29A4, SLC2A10, SLC2A12, SLC2A6, SLC30A3, SLC37A4, SLC38A5, SLC40A1, SLC43A2, SLC44A5, SLC47A1, SLC49A3, SLC6A8, SLC7A14, SLC7A2, SLC7A7, SLCO4A1, SLF1, SLFN13, SLFN5, SMAD9, SMC2, SMC4, SMCHD1, SMIM10, SMPD1, SNAI1, SNED1, SNTB1, SOCS2, SORT1, SOX18, SPAG5, SPARC, SPATA18, SPC24, SPC25, SPDL1, SPINK5, SPINT2, SPOCK1, SPRY2, SPSB1, SPTBN5, SQSTM1, SRPX2, SSTR1, ST3GAL5, STC1, STEAP1, STEAP2, STIL, STK32B, SULF2, SULT1C4, SUMF1, SUSD5, SUV39H1, SUV39H2, SYNC, SYNE2, SYNE3, SYNGR1, SYT1, SYT14, SYTL2, TACC3, TACSTD2, TAF5, TAF7L, TAGLN, TANK, TBC1D30, TBC1D31, TBX1, TBXAS1, TCF19, TCF7, TCF7L1, TCIM, TDRP, TEDC1, TEDC2, TEF, TENT5A, TESMIN, TFAP4, TFEB, TFPI2, TGFA, TGFB2, TGFB3, TGFBI, THAP10, THBS3, THSD4, THSD7A, TICAM2, TICRR, TIMELESS, TIMP2, TK1, TM6SF1, TMC7, TMEM106C, TMEM121, TMEM132A, TMEM140, TMEM150A, TMEM163, TMEM170B, TMEM175, TMEM200A, TMEM200B, TMEM217, TMEM273, TMEM63B, TMEM86A, TMEM88, TMEM97, TMPO, TMT1A, TNFAIP1, TNFAIP3, TNFRSF10C, TNFRSF19, TNFRSF1B, TNFRSF21, TNFSF15, TNFSF9, TONSL, TOP2A, TOPBP1, TP53I11, TP53I3, TPBG, TPD52, TPM1, TPP1, TPX2, TRAF1, TRAIP, TRANK1, TRAPPC6A, TRIL, TRIM59, TRIP13, TRNP1, TRO, TROAP, TRPM4, TRPV2, TSPAN11, TSPAN7, TSPAN9, TSPYL5, TTC29, TTC32, TTF2, TTK, TTLL1, TTLL3, TUB, TUBA1A, TUBA4A, TUBB2B, TUBB3, TUFT1, TXNDC5, TXNRD3, TYMS, UBE2C, UBE2S, UBE2T, UGCG, UHRF1, UNC5C, USP1, USP54, USP9Y, VASH2, VDR, VGLL3, VLDLR, VRK1, VSIR, VWCE, VWF, WARS1, WDHD1, WDR62, WDR76, WFS1, WNK4, WNT9A, XRCC2, XRCC3, XYLT1, YAE1, YAP1, YOD1, YPEL5, ZBTB16, ZDHHC1, ZFHX2, ZFP14, ZGRF1, ZMAT3, ZNF117, ZNF136, ZNF141, ZNF253, ZNF296, ZNF345, ZNF365, ZNF366, ZNF367, ZNF395, ZNF425, ZNF467, ZNF486, ZNF503, ZNF506, ZNF516, ZNF583, ZNF610, ZNF626, ZNF695, ZNF71, ZNF711, ZNF714, ZNF724, ZNF736, ZNF804A, ZNF837, ZNF844, ZNF93, ZSWIM4, ZWILCH, ZWINT
Column: MNFR-69-e70336-s001.xlsx-Foglio1-GeneName

Paper: PMC12700053
